Paper: PMC6361778
Source: Rummagene, which extracts columns of genes from supplementary tables. Genes are given as human symbols even where the study used another organism, and not in the table's order.

Column: fped-07-00008.nxml--Gene
Caption: PLCE1 and NPHS1 have been reported to have steroid responsive disease (Figure 1 and **Table 1**)  Monogenic causes of SSNSEMP2EXT1FOXP3KANK1KANK2NPHS1PLCE1MAGI2TNS2DLC1CDK20ITSN1ITSN2
Genes (13): MAGI2, EMP2, ITSN2, CDK20, KANK1, FOXP3, DLC1, NPHS1, KANK2, PLCE1, TNS2, EXT1, ITSN1
